Paper: PMC10111829
Gene lists read by software from the paper's tables and supplementary files (Rummagene). Names were converted to human gene symbols, whatever the organism studied; row order is not kept.

Column: 13062_2023_376_MOESM1_ESM.docx-1-Primers_name
Caption: Lipofectamine 3000 (Thermo Fisher Scientific Company, USA) to obtain cell lines that temporarily silenced TM4SF**1**  Additional file 1: Table S1. The sequences used in this study. Table S2. The primers used in this study
Genes (7): CD44, HES1, MYH9, NOTCH1, POU5F1, PROM1, SOX2
